Paper: PMC12469055
Gene lists read by software from the paper's tables and supplementary files (Rummagene). Names were converted to human gene symbols, whatever the organism studied; row order is not kept.

Column: cancers-17-02984.nxml-Table_2-Gene
Genes (9): ERBB4, KMT2D, TET2, FAT1, TP53, SETBP1, COL7A1, JAK3, SOCS1

Column: cancers-17-02984.nxml-Table_3-Gene_Chi-Squared
Genes (10): SYNE1, OGG1, ADGRA2, EME1, SPINK4, ATP8B1, SHH, PRPF40B, XPO1, MDM4

Column: cancers-17-02984.nxml-Table_4-B
Genes (5): SOCS1, FAT1, ERBB4, TET2, KMT2D
